Paper: PMC10174296
Source: Rummagene, which extracts columns of genes from supplementary tables. Genes are given as human symbols even where the study used another organism, and not in the table's order.

Column: Table_1.xlsx-Sheet1-Unnamed_0
Caption: macrophages were the primary populations expressing TLR7, although the expression level was reduced ( **Supplemental Table S1**)  Mean of Log2 Exp of TLRs. A matrix from Single-cell RNA sequencing showed the mean of Log2 Expression of different TLRs in various cells from wild-type mice before and after the infection  Click here for additional data file
Genes (9): TLR7 TLR1 TLR3 TLR4 TLR5 TLR2 TLR9 TLR8 TLR6
